Paper: PMC2773778
Gene lists read by software from the paper's tables and supplementary files (Rummagene). Names were converted to human gene symbols, whatever the organism studied; row order is not kept.

Column: 1471-213X-9-54-S2.XLS-FullS_01-ILMN_Gene
Caption: Additional file 2Full list of genes mis-regulated in EB array  Click here for file
Genes (1361): AARD, AARS1, ABAT, ABHD14A, ABHD14B, ABHD4, ABHD8, ABR, ABTB3, ACAA2, ACADL, ACADVL, ACBD4, ACOT7, ACSL3, ACSL6, ACSS1, ACTA1, ACTA2, ACTC1, ADAM15, ADAMTS19, ADAT1, ADCY6, ADGRL1, ADK, ADRA1B, AEBP1, AGFG1, AGRP, AHCY, AIFM2, AIRE, AK4, AKAP11, AKAP12, AKT3, ALAD, ALDH18A1, ALMS1, ALOX12B, AMFR, AMOTL1, AMPD2, AMPD3, ANKRD7, ANXA10, ANXA11, ANXA6, AP1M1, AP1S1, AP4M1, APEX1, APOA2, APOC1, APOM, AQP3, ARAF, ARFGEF2, ARHGDIG, ARHGEF3, ARHGEF5, ARID5B, ARIH2, ARL6IP4, ARMCX2, ARMCX6, ARRDC2, ARRDC4, ARTN, ASAH2, ASGR1, ASH2L, ASL, ASNS, ASS1, ATF5, ATF7IP, ATG9B, ATM, ATP11B, ATP13A1, ATP1B1, ATP1B2, ATP5ME, ATP5PF, ATP6V0D1, ATP6V1C2, ATP6V1D, ATP6V1G2, ATXN3, AXIN2, AXL, B3GAT1, B3GNT6, B4GALNT2, B4GALT5, B4GALT6, BAG4, BCAM, BCAT1, BCAT2, BCL11A, BCL2, BCL2L2, BCL9L, BCORL1, BCS1L, BEX2, BICD2, BIN1, BLK, BLM, BMF, BMP1, BNC2, BNIP3L, BRD7, BRINP1, BSCL2, C1GALT1, C1QTNF7, CAB39L, CABP7, CACNB2, CACNB3, CADPS2, CALCR, CALD1, CALML4, CAMK1, CAMK1G, CAMK2G, CANT1, CAPN2, CAPN6, CARHSP1, CARS1, CASK, CASP14, CASP8, CBLN4, CBR1, CBX7, CCDC59, CCNB3, CCND1, CCND2, CD40, CD44, CD9, CDA, CDC25A, CDC5L, CDCA2, CDKN2A, CDKN3, CDO1, CDS1, CDSN, CDYL2, CEBPB, CEMIP2, CER1, CERCAM, CERS4, CERT1, CHD3, CHD8, CHERP, CHKA, CHMP2A, CHMP7, CHRD, CHRNA9, CHRNB1, CIAPIN1, CIART, CIB2, CIDEA, CLCA4, CLDN2, CLDN4, CLGN, CLIC1, CLIP1, CLOCK, CLPS, CLPX, CLU, CMTM3, CNNM2, CNOT10, CNOT7, CNP, CNTF, CNTN4, COA3, COBL, COG3, COL18A1, COL23A1, COLGALT1, COMMD1, COMMD8, COPZ2, CORO1A, CORO2B, CORT, COX17, COX4I1, COX6A2, CPE, CPEB3, CPM, CPNE2, CPT2, CRELD1, CRTAP, CRYL1, CSAD, CSDE1, CSF2RA, CSNK2A2, CSRP2, CTBP2, CTDNEP1, CTDSP1, CTH, CTSB, CTSW, CTXN1, CUL4A, CUL4B, CUL7, CX3CL1, CXCL1, CXCR4, CYB561, CYB561D1, CYP26A1, CYP7B1, DAB1, DACH1, DAD1, DAG1, DAPK2, DAZL, DBN1, DBT, DCAF5, DCLK1, DCN, DCTD, DCTN6, DCUN1D2, DCUN1D4, DDIT3, DDIT4L, DEF8, DES, DGKH, DGKK, DHPS, DHRS1, DIDO1, DLGAP3, DLK1, DMRT1, DMRT3, DMRTA2, DMTF1, DNAJB1, DNAJC12, DNAJC15, DNASE2, DNM1L, DNMT3L, DOCK6, DOK5, DPAGT1, DPM1, DPP4, DPPA4, DPPA5, DPYSL2, DPYSL3, DPYSL5, DST, DTNA, DUSP1, DUSP16, DUSP2, DUSP3, DUSP4, DYNC2I2, DYNLT2, E2F1, EBPL, ECI1, EDNRA, EFEMP2, EFHC2, EFNA4, EFNA5, EFS, EGR1, EGR3, EIF2S2, ELK3, ELOVL1, ELP3, EMP3, EN1, EN2, ENC1, ENO3, ENPP3, ENSA, ENTPD4, ENTPD5, EOMES, EPHA1, ERAS, ERCC2, ERICH1, ESRRB, ETFRF1, ETS1, ETV2, ETV4, ETV5, EVX1, EXTL2, EXTL3, FA2H, FABP3, FABP9, FAH, FAM107A, FAM3B, FBLN1, FBXO15, FBXO16, FBXO4, FBXW4, FCGRT, FCHO1, FDXR, FGD1, FGF1, FGF10, FGF17, FGF21, FGF3, FGF4, FGF5, FGF8, FGFBP1, FGFR2, FHIP2B, FJX1, FKBP10, FKBP1B, FKBP6, FKBP8, FKRP, FKTN, FLOT2, FLT1, FMNL2, FN1, FNBP1, FNDC5, FNTA, FNTB, FOLR1, FOSL2, FOXA2, FOXD4, FOXJ2, FOXP1, FST, FSTL1, FSTL5, FTO, FURIN, FZD10, FZD2, FZD3, FZD7, G6PC3, GADD45A, GADD45G, GAL3ST1, GALE, GALNT10, GAMT, GATA2, GBA2, GBP1, GBP2, GBP4, GBX2, GDAP1L1, GDF1, GDF15, GDI1, GEMIN4, GFOD1, GGA1, GGT7, GIPC1, GJA4, GJB3, GLI2, GLIS1, GLP2R, GLRX, GMDS, GMFG, GMIP, GMPR2, GNA14, GNAS, GNB5, GNG13, GNL3, GNMT, GNPDA1, GOLGA4, GOT1, GOT2, GPAT4, GPC1, GPC3, GPC6, GPHA2, GPR84, GPRC5A, GPRC5B, GPRC5C, GPRIN1, GPSM1, GPX2, GPX3, GPX4, GPX7, GRB10, GREB1, GRIA3, GRIK5, GRIP1, GRM6, GSC, GSTA3, GSTA4, GSTCD, GSTK1, GSTT1, GTF2F2, GTF2H1, GTPBP3, GULP1, GUSB, H2AX, H2BC12, H2BC13, H2BC14, H2BC9, H3C1, H3C10, H3C11, H3C2, H3C4, H3C6, HAGHL, HAP1, HAPLN4, HARS1, HAS2, HBEGF, HDAC5, HDAC7, HDGFL3, HEATR3, HEBP2, HERC1, HES1, HES6, HIC2, HIF3A, HIPK2, HJV, HMGN3, HMX2, HNF4A, HNRNPH1, HOMER2, HOXB3, HR, HS3ST1, HSD11B1, HSD17B1, HSD17B14, HSPA1L, HSPA9, HSPB1, HSPBAP1, HSPG2, HTRA1, HYAL2, IARS1, ICOSLG, ID2, IER5L, IFI35, IFNA1, IFNGR1, IFT172, IFT20, IFT88, IGF2, IGF2BP2, IGFBP3, IGFBP4, IGFBP5, IGSF11, IKBKB, IL12RB1, IL17F, IL17RC, IL17RD, IL27RA, IL4I1, IL7, ILK, IMPA2, ING1, ING2, ING3, INPP5D, INSIG1, IPO4, IRAK2, IREB2, IRF1, IRF2, IRF9, IRGM, IRS2, ISYNA1, ITGB5, ITGB7, ITM2B, ITPKA, JADE1, JAK3, JPH3, JUN, JUNB, KANK3, KAT2B, KAT6B, KATNB1, KBTBD7, KCNAB1, KCNJ3, KCNK1, KCNK5, KCNMB4, KDM3A, KDM4C, KHK, KIF15, KIF17, KIF1A, KIF3A, KLF4, KLF9, KLHDC2, KLHL17, KLHL6, KMT5B, KYAT1, KYAT3, L3MBTL3, LAMA1, LAPTM5, LARS1, LAT2, LBH, LCOR, LDB2, LEFTY2, LEPROTL1, LGALS1, LGALS3, LGALS9, LGSN, LHFPL2, LHFPL6, LHX1, LIPH, LLGL1, LMAN2L, LMO2, LMTK1, LMTK2, LMX1A, LNPEP, LONP2, LPAR2, LPAR4, LPL, LRCH4, LRFN3, LRP10, LRP2, LRRC15, LRRC34, LRRC8D, LRRK2, LSAMP, LSM6, LTB, LTBP1, LTBP4, LTK, LY6E, LY6H, LYRM1, MACROH2A1, MADCAM1, MAGED1, MAGED2, MAN2B1, MANBA, MAP1S, MAP2K7, MAPK11, MAPK12, MAPK8IP2, MAPT, MARK3, MAST3, MATK, MBD3, MCC, MCF2L, MCL1, MDM2, MDN1, MED4, MEIS3, MESP1, METTL17, METTL27, METTL3, MFAP2, MFAP4, MFRP, MGA, MGST1, MICU2, MID1, MIDN, MIP, MIPEP, MIXL1, MKNK1, MKRN1, MLANA, MLKL, MLX, MMD, MME, MMP14, MMP15, MMP2, MMP24, MMP9, MMRN2, MNS1, MOBP, MOGAT2, MOGS, MORC4, MPV17, MREG, MRPL15, MRPL34, MS4A10, MSH2, MSX1, MTA3, MTBP, MTF2, MTHFD2, MTHFSD, MTMR9, MTRF1, MTRR, MTSS1, MUC1, MXD4, MXRA8, MYBL2, MYBPC2, MYC, MYD88, MYH10, MYH6, MYL1, MYL11, MYL9, MYO10, MYO1F, MYO9B, NAA16, NAALADL1, NAB1, NACA, NACC1, NAMPT, NANOG, NARS1, NAT1, NAT2, NAV1, NBL1, NCAN, NCOA1, NCOA4, NDRG2, NDST2, NDUFA13, NDUFB7, NDUFB8, NECTIN2, NEDD8, NEFM, NEIL1, NEK1, NEK3, NENF, NES, NF1, NFATC3, NFATC4, NFE2, NHERF2, NID1, NID2, NKD1, NKX3-1, NLGN2, NMB, NME5, NME7, NOL6, NOL8, NOS3, NOTCH3, NPHS1, NPY, NQO2, NR1I4, NRARP, NRG4, NRXN2, NSD1, NSD2, NSD3, NSMAF, NSMF, NT5C, NT5E, NT5M, NTRK2, NTRK3, NUDCD3, NUDT11, NUDT21, NUDT4, NUDT7, NUP37, NUP58, NUPR1, NXN, NXT2, OAT, OGFR, OGT, OLFM1, OLFML2B, ORC5, ORMDL3, OSBPL3, OSBPL5, OSGEP, OSGEPL1, OSTF1, OTOP3, OVCA2, OXCT1, OXSR1, P2RX4, P2RX7, PABPN1, PACRG, PANX1, PAPOLB, PARN, PARP14, PBK, PBX3, PCDH12, PCDH7, PCSK2, PCSK6, PCSK9, PCYOX1, PDCD10, PDCD6, PDCD7, PDE10A, PDE1B, PDE6D, PDGFB, PDGFC, PDGFRL, PDHA1, PDHB, PDK4, PDLIM1, PDLIM2, PDLIM3, PDLIM4, PDRG1, PDZK1, PDZRN3, PEA15, PER2, PES1, PEX2, PEX6, PFKFB2, PFN1, PFN2, PGLS, PHC2, PHF1, PHF19, PHLDA2, PHOX2A, PHPT1, PI4KB, PIGQ, PIGS, PIK3CB, PIM1, PIM2, PIM3, PINX1, PIP5K1A, PITX2, PIWIL1, PJA1, PKIA, PLA1A, PLA2G10, PLA2G1B, PLA2G4B, PLAGL2, PLCD1, PLCD3, PLCL2, PLEK2, PLEKHA4, PLEKHB2, PLEKHG2, PLEKHM2, PLK3, PLOD2, PLPBP, PLPP2, PLPP3, PLPP4, PLSCR3, PLTP, PLXNA2, PML, PMP22, PNMA2, PNP, PNPLA6, POFUT3, POGLUT2, POLG2, POLQ, POLR1A, POLR3D, POU3F1, PPIL3, PPM1J, PPM1M, PPP1R11, PPP1R1A, PPP1R3B, PPP2CB, PPP2R5C, PPP2R5D, PPP3CA, PPP3CC, PRDX2, PRICKLE1, PRKACA, PRKACB, PRKCZ, PRKD2, PRKRA, PRMT5, PROX1, PRP4K, PRR7, PRRX1, PRUNE1, PSAT1, PSMB10, PSMB5, PSMB8, PSMB9, PSME1, PSME2, PTCH1, PTER, PTGIS, PTN, PTP4A3, PTPRD, PTPRF, PTPRK, PXDN, PYCR1, PYCR3, QPRT, RAB13, RAB15, RAB19, RAB33A, RAB34, RAB38, RAB3A, RAB6A, RAB8A, RABGGTA, RAC3, RAD51D, RAD54L2, RAD9B, RAI1, RALBP1, RAMP3, RAN, RAP2B, RARG, RARS2, RASD2, RASL11A, RBBP4, RBP7, RBPMS, RCAN2, RCBTB2, RDH11, REC8, REEP6, REM2, REPIN1, RERG, RFC5, RFX1, RFX2, RFX6, RGS16, RGS17, RHEBL1, RHOBTB1, RHOBTB3, RHOG, RIMS2, RING1, RLIM, RNASE1, RNASE4, RNASEH2A, RNF125, RNF138, RNF170, RNF2, RNF20, RNF31, RNF32, RNF4, RNF41, RNF6, RNMT, RNPEP, ROBO4, RORC, RPAIN, RPE, RPEL1, RPGRIP1, RPL38, RPP25, RPP38, RPRM, RPS24, RPS6KA4, RRAD, RRAS, RREB1, RSPO3, RTN3, RUFY1, RUNDC3A, RUSC2, RXRG, RYR3, S100A11, S1PR2, SALL2, SALL3, SAMHD1, SARAF, SARS1, SCARA3, SCARF1, SCLT1, SCRN2, SDC2, SDC3, SDCBP2, SDF2, SEH1L, SELENOM, SELENON, SEMA3F, SEMA6A, SEMA6B, SEMA7A, SENP2, SENP3, SERINC3, SERPINE2, SERTAD2, SFMBT1, SFN, SGMS1, SH3BP2, SH3RF1, SH3TC1, SH3YL1, SHCBP1, SHD, SHISA2, SHISA5, SI, SIAE, SIRPA, SKAP2, SKIL, SLC12A2, SLC13A4, SLC16A3, SLC16A6, SLC16A9, SLC1A1, SLC22A17, SLC25A10, SLC25A12, SLC25A16, SLC25A20, SLC25A21, SLC25A30, SLC25A37, SLC28A1, SLC29A4, SLC30A3, SLC32A1, SLC35C1, SLC38A2, SLC38A5, SLC40A1, SLC45A4, SLC4A1, SLC4A4, SLC5A1, SLC5A11, SLC5A5, SLC6A13, SLC7A1, SLC7A5, SLC7A6, SLC7A8, SLC9A8, SLCO3A1, SLCO4A1, SLIT3, SLITRK5, SLX1B, SMAD1, SMAD3, SMARCA1, SMARCA2, SMARCAD1, SMARCD3, SMARCE1, SMC1B, SMG5, SMOC1, SMURF1, SNN, SNPH, SNX11, SOAT2, SORBS3, SORL1, SOX10, SOX11, SOX18, SOX2, SOX21, SOX9, SP5, SP6, SPAG8, SPATA13, SPEN, SPIC, SPIRE1, SPTLC1, SREBF2, SRF, SRGAP3, SRPRB, SRR, SRSF6, SS18, SSBP2, SSH3, SSX2IP, ST3GAL6, ST6GAL1, ST6GALNAC4, ST8SIA1, STAG3, STARD3, STARD8, STC1, STC2, STK32A, STK39, STMN2, STOML1, STX7, STXBP2, STYX, SUPT16H, SYN3, SYNCRIP, SYNGR1, SYNGR2, SYP, SYTL1, SYTL2, TACR3, TAF5L, TAF6, TAF7L, TAF9B, TAGLN, TAL1, TAL2, TAMALIN, TAP2, TAPBP, TAPBPL, TARDBP, TAX1BP3, TBC1D4, TBPL2, TBX3, TBX4, TBXT, TCEA2, TCEAL6, TCEAL7, TCEAL8, TCF15, TCF25, TCIRG1, TCL1A, TCP11, TDRD3, TDRD7, TDRKH, TEC, TECR, TEKT3, TES, TET1, TEX11, TEX14, TEX19, TFDP1, TFPI, TFRC, TGFB1, TGFB1I1, TGFBR3, THBS3, THEM5, THSD1, THTPA, THY1, TIAM2, TICAM2, TIMM44, TIMP2, TIRAP, TLE4, TLE6, TM6SF1, TMBIM1, TMC4, TMC7, TMEM132A, TMEM141, TMEM168, TMEM183A, TMEM237, TMEM38B, TMEM43, TMEM47, TMEM54, TMEM9, TMEM98, TMPRSS13, TMPRSS5, TMSB10, TMSB4X, TNC, TNFAIP1, TNFRSF10B, TNFRSF19, TNFSF13, TOM1L1, TOMM7, TPBG, TPM2, TPM4, TRAFD1, TRAPPC1, TRAPPC10, TRH, TRIB3, TRIM2, TRIM21, TRIM27, TRIM54, TRO, TRPV2, TSC22D1, TSEN34, TSPAN13, TSPAN17, TSPAN6, TSPAN7, TSPO, TTC3, TTC5, TTC8, TTLL4, TUBA1A, TUBA1C, TUBA8, TUBB3, TUBG1, TUFM, TUT4, TWF2, TWIST2, TXNRD2, UACA, UAP1L1, UBE2E2, UBL3, UBTD2, UGT1A9, ULK1, UNC119, UNC13A, UNC13B, UNC45B, USP28, USP38, USP40, USP48, USP54, UTF1, VAMP4, VANGL1, VANGL2, VDAC3, VGLL4, VIM, VMO1, VPREB3, VPS26A, VPS37D, VPS53, VRK2, VTI1A, VWA5A, VWF, WASF2, WBP2NL, WDR13, WDR20, WDR41, WLS, WNT3, WNT7B, WNT8A, WRN, XPO4, XPO7, XPOT, YOD1, ZAP70, ZCWPW1, ZDHHC3, ZFHX2, ZFHX3, ZFP30, ZFP36L1, ZFP42, ZFP57, ZMYM2, ZNF106, ZNF219, ZNF292, ZNF296, ZNF496, ZNF568, ZSWIM1, ZSWIM4, ZYX
